Gene lists read by software from the paper's tables and supplementary files (Rummagene). Names were converted to human gene symbols, whatever the organism studied; row order is not kept.

Genes (7): HLA-A HLA-B HLA-C HLA-DPA1 HLA-DPB1 HLA-DQA1 HLA-DQB1
Column: main.nxml-Table_1-HLA_haplotype

Paper: PMC11415855
